Paper: PMC11033477
Gene lists read by software from the paper's tables and supplementary files (Rummagene). Names were converted to human gene symbols, whatever the organism studied; row order is not kept.

Column: Table1.docx-0-Gene_name
Genes (7): ADK, ARF1, GAPDH, RPL13, RPL6, RPS18, RPS3
